Source: Rummagene, which extracts columns of genes from supplementary tables. Genes are given as human symbols even where the study used another organism, and not in the table's order.

Genes (1286): IVL CELA3B LANCL3 SEZ6L BTBD6 PTGIS TBATA DPT APBB1IP SAMD11 PXDN FAM131C B3GALT5 DOCK10 CNR2 SOX30 AMIGO2 MCMDC2 PURG DUSP29 IGSF5 NANOS2 CAMK2A OR8U1 BRINP2 CYP2C18 GFI1B ZSCAN18 SLC22A17 DOCK3 LRRC8C DKK2 HEYL CYB5R2 CYP7B1 EVC2 SHISA3 BTNL9 PITX2 PCNX2 ARL10 NPAS4 ITPKB TACR1 ALS2CL HHIPL1 FOXR1 LCN6 EGF NRG2 SPATA32 OR10P1 PNOC CFAP206 YIPF7 HPSE2 SYT11 TLR7 ST6GALNAC5 ADRB2 HYDIN HOXB8 SOX6 SYT17 KCNJ8 CCNO PNMA8B NRK FCRL3 DRD5 SLIT1 FNDC9 BEND5 XKR4 ZNF671 CRYBA4 TRPM6 OR51L1 GAST FSD1 PAPPA2 STAT4 CRYAB GFAP SIGLEC7 LRCH2 TCERG1L MESP1 SH2D1B SCN3B GBA3 ADAMTSL1 TMEM61 BOLL LGI1 KCTD8 CASQ1 TAS1R2 KCNK4 NT5C1A ZBTB32 PCDH7 CPEB1 LMO3 KIAA1210 FAT3 AICDA ADRA1B GRM3 DMP1 TSPAN11 LRRC55 RHOV CLEC4F FGF18 ACE ASXL3 BLK ZNF717 PACRG PRLHR ISLR2 ITPRID1 OSM GRIA1 BMP7 TGM6 SMAD7 NIPSNAP3B EML5 LRRIQ4 SMARCD3 TNFSF13B SLC45A1 FLG2 SHE CD300A SCG3 FOXC2 GNA14 KCNH1 GAL3ST3 RASD1 RIMS2 TACR2 GUCY2D ITGAD TMEM163 ANKDD1A DNAH3 NR0B1 PLA2G4E DNAH2 XKR6 DOK2 ADAMTS14 RND1 TLR3 KRTAP12-2 FOXL2NB UPK2 CLEC7A GUCY1B1 KCNJ16 APOL5 CFAP263 ALPK1 FREM2 CA7 GPR139 RTN1 GJB4 RASD2 GOLGA7B FAM78B OPALIN CDH10 H1-6 RLN3 MAGEL2 FAM107A COL21A1 SLC8A3 UTS2B ECEL1 KCND1 HR ZNF454 NFASC CRYGC HAS1 FRMPD1 GPR19 NPAP1 CPNE6 NBPF14 GDF5 PLEKHG4B INSYN2A C6orf15 TEKT1 TDRD10 TENM2 GRIK1 GPR162 SLCO3A1 OR51E2 CALML5 ZFR2 FOXB2 EFHB CACNB3 EBF3 SLC30A8 GALNT8 ISM1 C6orf118 ARHGAP22 ST8SIA3 PITX3 AUTS2 VIPR2 CSN2 IL12RB2 GRM7 BTLA PRDM8 TPO ATL3 CST2 EFS PRG2 LRGUK PON1 NEFM NLRP5 CALHM2 CD207 EFNB3 RGS6 GSG1 RALYL GPR141 NRG3 ASB10 MT1X GPR83 UPK1A FCAMR SYCP2L SKAP1 ZIC4 COL4A4 ADCY8 ARHGAP15 JAZF1 ELAPOR1 SLC24A4 PCDHB16 ST8SIA4 JPH1 UPP2 KCNJ9 CNGA4 HTATIP2 CD244 FLT4 MKX DDX25 PODNL1 GJA4 PRAMEF12 RNF175 IL17RD FGFBP2 KRT20 PRSS38 FGF2 CRYGA FIGLA CIMIP2C PAGE4 CACNB2 PCARE MEGF11 GREM1 SPAG17 PDE2A PGR CD180 TRMT9B FCRL5 LMOD3 APCDD1L ADCY2 CD2 CXCL12 RET KIF2B MPP4 ASPA APLNR POU2F3 GLIPR1L1 GFRA2 TAL1 ARHGAP8 SYT6 SIX2 GRIK4 PIP5KL1 LRP1B KCNN3 WIPF1 CPT1C GSG1L CLRN2 DCC TMEM40 OR2W1 NEFH ZNF365 GPR37 CCDC185 BHLHE40 NLRP4 PRM2 SHD LRFN5 HCN4 HMX3 AGXT2 CDX2 PAPPA MRGPRD DNAH10 PTCHD1 HSPA6 MAP10 MYH6 GPR63 TBXA2R SLC22A10 PRDM16 RXRG GPIHBP1 OR4K2 GALNT15 TVP23A NOS2 TPRX1 PTCHD3 OR1K1 KLHDC1 CCDC62 NPW PDE1A GPR173 SLC2A5 OR1C1 TSPAN32 BRS3 ACRBP KRT75 PHF21B ODF1 TMEM179 CYP26C1 CPA2 SPTBN4 SCN11A LSMEM2 ANKRD35 LAYN BAGE DHH MUC16 DEFB123 RSAD2 CHRND LPAR1 VSX1 PALM2AKAP2 PRSS12 LY6G6C MC4R CDNF CACNA1I CHST4 CSF2 EBF1 PPY POPDC1 G6PC2 S100A7A DCST2 SCGB3A1 KCNK10 ABCA9 TMC2 TTLL9 RASSF10 GBP1 CACNA1C TTLL13 ANO1 TSSK1B PPP1R27 NFATC1 NPTX1 CYP1A2 TNFRSF17 RAB9B PIK3R6 OPCML TMEM156 FOXE1 SLC26A5 C1orf162 HTR6 CSMD2 RGS9BP TBX1 GATA3 RNASEL MYT1 PIANP MAMLD1 REM1 GABRB3 PTGER2 AP3B2 HOXC8 TAFA2 SYT2 KRT3 SCN10A CSH2 KRTAP5-2 HOXC11 GDF2 CAND2 SUMO4 EDN1 NEUROG1 MSRB3 HCRTR2 ADH1A GJD2 TMEM178A SLC7A14 AMPD1 ZNF467 GPR142 GABRA4 FRMD7 ADGRG2 ZNF132 LHX1 PASD1 ABCC12 SPSB4 CILP GAS1 GPR151 EIF4E KCNH7 XKR7 SLC30A4 ELAVL4 TRPC7 SHCBP1L TTC9B ICOS CACNA2D3 RNASE10 SLC13A4 PTTG2 GRM1 ZNF177 EDAR JUNB ALPP GSX2 MLIP LXN LRFN2 RPL37 CDA OR6S1 RDH8 SLITRK1 DNAJC5G ZNF135 SYT9 EMID1 KCNJ12 POU3F3 PGK2 MDH1B SLC32A1 AVPR1A BTN1A1 MYO3B MRGPRE GZMB CCT6B HBE1 GIMAP6 C9orf50 NUTM1 CD164L2 UMODL1 GRID1 WNT5B ELOA2 CD6 CD37 SH2D3C NOS1 FOXD3 RNF150 RPL10L GAD1 GRM4 GJD4 KLHL4 RGL4 OR11A1 SYNGR4 LMO1 HOXB1 CCDC141 IGSF22 FNDC11 CLDN9 DLGAP1 NECAB1 CR1 AQP5 APOD DCSTAMP HOXC6 TMEM132D ITLN1 IQUB OR8U8 SCUBE3 ZP3 ASPHD2 EYA2 SLC39A12 GUCA2A GHRL UNC5D CRABP2 ADAM30 CPNE5 OR52B2 SMOC2 MAL PLA2G1B BAALC ASCL2 LGALS12 GPM6B TLX3 CGAS TMEM215 GLI3 TNFRSF18 FFAR4 ZFHX4 TDRD9 COL9A1 WDR38 C10orf67 RASGRP3 PCDHB15 NIPAL4 MB INHBE MUCL3 ZBED2 MMP21 WNT8A C12orf56 FSCN2 SCGB1A1 REG4 SYT3 BRINP3 GHRHR NXF3 KRTAP5-9 GPR158 PRR18 PCDHA6 PTH1R ANKRD45 SLC6A15 XKR5 NEUROD1 OR1S2 OTOP2 PAX4 SVEP1 ADAM21 NCKAP5 RGR PDE6A ATP8A2 SCTR SRRM4 LINGO4 THSD1 SCUBE2 OOEP GPR6 PACSIN1 PCDH20 PTX3 NRROS ETV7 MYH15 TRIM63 PAPSS2 CA6 ZSCAN1 SPACA4 BHLHE22 MRGPRF RPL39 TENM4 ATP1B4 EXD1 MRO COL8A1 CIMIP5 CHIA SLFN12 ERC2 DLX3 REM2 RUNX1T1 SLITRK3 SEMA3E CD27 INSC MRAP2 TTC16 PLAGL1 GRIP1 NKX2-1 SLC24A3 DNAH9 CXXC4 RPRM FOXL1 OTOS NGB RSPO1 ACTL7A CACNA1F NKX6-2 BEX2 SIDT1 OASL RTL9 OR10V1 PI16 DCDC2B PTH2R ADAM23 GCM1 UNC5A KCND3 SLC26A7 POU2AF2 TMEM174 KCNK13 ZSCAN5B RGMA HRH2 WIPF3 ST8SIA1 CACHD1 NPPA RSPO2 ADIG EDN2 LDHAL6B TRH SLC8A1 HOXC5 ZSCAN10 KRTAP5-8 TMEM119 OTOL1 GPRC5D PLXNA4 OR5A2 PRTN3 SERPINA9 KLF14 GPR150 GPR25 UNCX RHBDL3 DOK5 DLX5 OR52E6 FOLH1 POU4F3 PTPRR KCNA1 CDSN CACNG7 CD79B OR14J1 IL36A TDRD6 TP63 SLC6A20 CBLN2 KIR2DL4 CNGA2 PCDHA4 RYR3 FAM124A CADM3 HOXB13 GP2 PTGER1 PTPN5 MS4A10 RUMY1 GRIA2 GPR85 FAM149A IL18R1 BCL6B VSTM2L ESM1 ROBO2 CGB7 HRNR WDR49 ATG9B APOBEC3H FAHD2B MLLT11 CA2 MS4A7 HS3ST1 UCP1 TC2N OR8B12 HERC6 OR4D6 TAGAP CPNE7 COX6B2 RPL36A ANKRD53 CHST6 ADRB3 ASIC2 CYP4A11 CLEC14A SRL HIPK4 ITGA8 MED12L KCNU1 KCNA7 PLVAP TRPV6 BMP3 CHST2 ABHD1 FRZB CNTFR RCAN2 CYP2C8 TAAR6 IL12RB1 HMCN1 NPHS1 CCL22 HPCA EN1 PHOX2A SLC22A13 GLOD5 VGLL2 CATSPER2 SIGLEC11 LMOD2 ALX3 KLHL38 EPHA5 IHH ANKRD22 CDK20 GRK1 PROM2 NOL4 CLVS2 PLB1 CALML6 NLRP8 TRERF1 RUNDC3A RYR1 GRHL2 HOXB3 KLK9 SELP KLHL1 CAMKV MYO7B OR2C3 HRH1 GREM2 CCDC85A CNDP1 OTP GBP7 OIT3 TTLL2 ADRA2A KRT39 KEL TXLNB KCNJ10 RNF186 RS1 KLK7 BPIFB3 ADHFE1 MGARP STK32B GARIN4 ACADL KLF1 CH25H KRT40 PCDH17 AFAP1L2 COL5A3 SSPN SPATA31G1 KCNG2 CRH IRAG1 ZIC1 ATP13A4 NR4A3 CNGB1 KLF17 PLXDC1 NRIP2 OR9Q1 WFDC3 C1orf94 CCN5 GRM6 PHACTR3 DLEC1 HRG PTPRT TPTE C10orf71 RAB31 GJA9 GTSF1L UTS2R CABP2 HECW1 ITGA5 HELT ZNF287 AK8 CCR8 FMN2 HAMP FSTL5 OR10Q1 REEP1 KMO GAS2L2 DSCAM ANGPT4 ZNF474 KCNS1 KCNMA1 SCD5 PTPRO GPR27 GLYAT PTGS2 ADAD2 OR52N4 NEUROG3 SRD5A2 KRTAP12-3 PRKG2 ANGPT2 SULT2B1 THEMIS WNT4 CYP4F8 GPX8 STAB2 PTPRE GALNT14 HCN2 CALHM4 APOL4 COL14A1 FUT2 MARK1 KLHDC8A SCNN1G MEOX1 DYNC1I1 FOXP2 AIRE TMEM74 CTNND2 ZNF804B OR9A4 TPH1 CNGA1 ID1 ROPN1 C20orf144 KCNA3 DAZL ADIPOQ DBH CYP27C1 ITGA4 PNMA2 B3GAT1 BOC GLI1 AJAP1 CLCA2 OC90 TULP2 MAP3K5 BARHL1 KRT36 APH1B KRT32 PRPH TEX101 JAKMIP3 GRHL3 PIWIL1 RD3 ADAM11 CCDC197 LRRC17 CALY HSD17B13 SLC52A3 SLITRK5 SPTSSB NOX5 NCAM2 PRR23E UNC80 CHAT LRRC4C TRPC3 ARHGAP11B LY75 KIAA1755 SGIP1 ABRA PTHLH RAB38 FOXF2 MOXD1 N4BP3 ST18 CLEC11A TTLL10 CALCR ENAM PKP1 GPR22 ADGRG7 SSTR2 GABBR2 CCKBR GJD3 KCNIP3 PREX2 SPHKAP IKZF1 ADRA1A GPR183 SCIN PCDHA1 ACTN3 GNG10 CD300E CSMD1 OR2S2 TMPRSS15 LINGO1 JPH3 MYH8 GABRR2 SNX20 STUM DRP2 UBASH3A RASGEF1C GPRIN3 LONRF2 STPG2 TAS2R38 ESRP1 IL2RB ADAM12 LCE2A SLC39A2 YPEL4 CDH20 MYPN PDE7B PRKCB GRIK2 SPMIP8 DACT1 FZD10 SERPINB13 RUNX2 ZNG1E LFNG MFRP TEX30 CTCFL KCNS2 CACNG8 RTL3 IGSF21 C14orf180 ADGRF1 TNR R3HDML VSIG8 SUN5 PLD4 SYT12 ACTN2 FGR GPR156 SOX10 ACTL7B LGSN GDPD2 SLC9A9 GFRA1 RHO P2RX7 ASB16 SOST OMP HOXC4 SCG2 PLCD4 INPP5J SLC16A11 FCRL1 GPR152 OPN4 CCR9 POU6F2 RNF151 TRIM69 BARX1 DNAI2 MLNR KCNG1 NELL1 ADAMTS8 IYD TMEM158 TIFAB PKIA ADAMTS20 OR51E1 MADCAM1 SLC34A1 SRPK3 GRIN2A UNC45B GIPC3 PAMR1 KCNE4 PLAAT3 TPD52L1 FOXE3 MAP7D3 CRYBA2 LRRTM1 KCNV2 FGF14 NLRP11 CCR4 CA12 CDH3 SYNPO2L BMP5 HS6ST3 A3GALT2 CECR2 COL22A1 MMP16 GNGT2 LYPD5 KRT33B OPN5 BARX2 HEPHL1 CCL5 CCL25 BARHL2 TCL1B MYOC OPTC FBXO40 WLS GABBR1 GPR148 PRKN CFAP221 RIMBP2 DSG1 CD3D SLC17A4 TFDP3 TACSTD2 STARD6 PKD1L1 CCIN SLC26A4 LRRC7 CABP1 EYA1 BFSP2 TMEM270 ZNF648 CALR3 CDH16 TTC23L TCF15 CTTNBP2 IGSF10 TIMP4 HAND1 FGF9 ARHGAP42 RGS9 DRC5 CIROZ MYOM2 ICA1 PRSS50 ADGRA1 LYPD2 DGKI LHX4 H4C6 ZFP42 LRRIQ1 ITGA11 NXPH1 NRXN1 DEFB132 BSND ACAN GPR171 ALDH3B2 ZNF462 DCAF4L2 RFPL4B SLITRK2 CRTAC1 PNMA5 KY PDE5A CSMD3 AQP2 NEU2 MFSD2A IL36R KLHL6 BEGAIN BNC1 OLFML1 ANOS1 TNFRSF9 NCAN SH3TC2 CEACAM16 PSORS1C2 DNAAF1 FAT2 ATP6V1G2 SH3GL2 GDF6 FNDC1 ADGRE1 NRAP CDC20B SSTR5 KRT77 LSAMP CYP46A1 GFRA4 SLC18A3 TPD52L3 GSTA3 HES3 TRARG1 SGSM1 SUSD5 FEZF1 SNPH M1AP BAMBI C1QTNF4 ZNF683 NUP210L KRT72 FRMPD4 CMTM5 DCT RTL5 PDCD1 IRX6 SLC5A1 LRRC15 MS4A2 PPP1R14C SORCS1 PDE6B CADM2 DIPK2B RYR2 BCL11A ETV2 OR6F1 NLRP10 CSTL1 IZUMO2 ZPBP2 CYP2B6 KCNK6 GTF2A1L CRACR2A KRT26 CNTD1 CST4 KLK4 GP9 HMGCLL1 TTYH2 SOX15 DNAJB8 ACSM2A SEMA5B LUZP2 OR1E1 FOXS1 EGFLAM KRTAP4-3 FOXN1 NPAS3
Column: supp_gku326_nar-03611-m-2013-File011.xlsx-Upregulated_genes-GeneName
Caption: SUPPLEMENTARY DATA

Genes (558): FGF2 ANKRD53 HRG PHOX2A DRD5 ZNF135 LRRC7 GPR150 GTF2A1L CSMD3 OTOS FRZB BLK COL21A1 OASL CFAP221 MMP16 IGSF5 MS4A7 FNDC9 SIX2 PAX4 TSPAN32 ITPRID1 SLITRK3 MC4R GPRC5D RPL10L CA7 XKR4 TMEM179 VSIG8 TFDP3 TPRX1 DCT XKR7 GPR173 BEND5 YIPF7 CACNA1C ADRB2 MRGPRD OPTC KLK4 ADAD2 PCNX2 JUNB HRH1 KLF17 SSTR2 EBF1 ITGAD BSND OR5A2 MAP3K5 KRT36 PASD1 OR10P1 TACR1 RAB38 FOXL2NB CALY GABRR2 PRTN3 CLVS2 SOST CDH16 HAND1 GJD2 IGSF22 CGB7 PKP1 SLITRK2 NOL4 PIP5KL1 MRO LY75 TENM2 KCNN3 ALX3 LRRC15 KEL PCDH20 ST18 MLIP ZNF717 TNFRSF17 DKK2 OR4K2 TBXA2R CCR4 TLR7 KRTAP12-2 OR51L1 RTN1 B3GAT1 MESP1 ACTL7A NLRP11 ADRB3 CNR2 TRH NLRP4 ADAM23 HOXB1 CALML5 GABRA4 ADAM21 APOL5 WFDC3 GABRB3 ROPN1 CCDC141 TMEM132D MYOC SCN10A OR51E1 UNC5D STAB2 CHIA MEOX1 ITLN1 TMEM270 CD207 PALM2AKAP2 DRC5 FSTL5 SOX6 LANCL3 CHST4 NUP210L RCAN2 PDE6A GPR63 KCTD8 MFSD2A TBATA FOXS1 DACT1 ZNG1E PLCD4 PNMA8B THEMIS ELAVL4 CXXC4 KRTAP5-8 ADAM30 DNAI2 LRCH2 FIGLA TRERF1 BFSP2 PURG SLC30A4 OPCML GPR27 GIPC3 OR2C3 SCGB1A1 ASPA COL22A1 TRMT9B SCUBE3 FAM124A C14orf180 JPH3 OR52B2 PNOC MAMLD1 RTL3 DDX25 GFRA4 NPAS3 BHLHE22 PRSS50 VSX1 REM2 RSAD2 CACNA2D3 APLNR NIPSNAP3B ZBED2 DOCK3 IL18R1 RNASEL NRIP2 RUNX1T1 SPATA32 IVL OR8B12 SLC39A12 SLC52A3 TRPC3 NT5C1A POU2AF2 KRT72 WDR38 GRIP1 RS1 TDRD10 PTCHD1 GPR22 ICOS CPEB1 OR14J1 UTS2B NOS1 CRYGC CASQ1 TEX30 CAMK2A REM1 NR0B1 PAMR1 SRRM4 ZSCAN1 GNGT2 HRH2 ZP3 GRM6 KIR2DL4 OR6S1 ADGRE1 GARIN4 OR1K1 CNGA1 CRYBA4 PTPRE CSH2 CDK20 SLC8A1 KLHDC8A KIAA1210 IL12RB2 KLHL4 RHBDL3 INSC GDF2 CACNA1F ELOA2 CYP4F8 OR9Q1 SH2D1B OR4D6 FCAMR LHX1 REG4 GP9 GPR37 SPSB4 SCNN1G GPR158 OR6F1 SERPINB13 PAGE4 HOXB8 C1orf94 PRM2 MYPN DEFB123 PITX2 CD300E UMODL1 KRT26 SCG2 OPN5 BARHL2 NXPH1 BARHL1 LSAMP KCNJ9 APH1B OR2S2 ANGPT2 SCN11A SLC34A1 LRRC4C TRIM69 LMOD3 GPR148 WNT4 POU3F3 GPR142 NEUROG3 RIMBP2 C9orf50 MYOM2 ABHD1 CFAP206 BAALC PHF21B RXRG DEFB132 MUCL3 C10orf71 CCT6B MYH15 KRTAP4-3 SLC6A15 ZNF804B SSPN SPHKAP CLRN2 ST6GALNAC5 PTGIS BTBD6 ANKRD45 AMPD1 CA6 ZNF287 PGK2 ZNF671 SLITRK5 FRMD7 CDH20 ADGRF1 BNC1 BPIFB3 SLC30A8 ADGRG7 OR1C1 FAT2 GPRIN3 CLEC11A ANKRD22 GDPD2 GPR156 LUZP2 OR8U8 CCR8 OTOP2 GSX2 FGF14 JPH1 FOXL1 TP63 AQP2 TLR3 SLC7A14 RALYL VGLL2 ATP1B4 NUTM1 HOXC11 RLN3 IGSF21 WNT8A ADAMTS8 ABRA SELP HPCA IL36A BARX1 GRM7 PTCHD3 RYR3 HOXC4 DPT HIPK4 EGF GPM6B MYH8 CADM2 FZD10 C1orf162 SGIP1 NRK LMOD2 XKR6 NRAP KCNG1 C12orf56 ERC2 CRTAC1 RSPO2 HMCN1 PLEKHG4B CD3D EFNB3 SPATA31G1 NEU2 OR11A1 ZNF648 NPAP1 CABP2 TPO ELAPOR1 DAZL B3GALT5 LMO1 KCNJ8 HS3ST1 CTCFL GPR151 POU4F3 PTPRT SCGB3A1 OR8U1 MGARP CD180 ZFP42 C6orf118 ADHFE1 OPALIN EFS SLC9A9 CACNG8 ACSM2A TTLL9 LGALS12 ARHGAP15 RHOV GFRA2 KCNA7 TMPRSS15 TPD52L3 OIT3 OR1E1 CHRND APOD CYP4A11 BRS3 ADRA1A SKAP1 OR51E2 PKIA KRTAP12-3 CYP2B6 CSN2 MYO3B CDH3 GALNT14 PAPPA2 OMP OR2W1 OOEP GLIPR1L1 ZNF467 RNASE10 SCUBE2 PI16 CRABP2 MDH1B FRMPD1 CTTNBP2 KCNG2 OR9A4 TPD52L1 GPR19 PNMA2 UNC80 EYA1 GUCY1B1 FOXF2 CD300A GPR171 SORCS1 EXD1 MRGPRE LRRIQ1 NCAM2 GBA3 TMEM158 NPPA EVC2 PTGS2 PPY CCDC197 COX6B2 PRR18 ODF1 TRIM63 LRRIQ4 HBE1 KCNK4 APOL4 ZNF474 H4C6 CEACAM16 GRIA1 OR1S2 S100A7A STPG2 SUMO4 GRID1 ADIPOQ HHIPL1 OR10Q1 UCP1 TCL1B ITGA11 CLEC7A TRPC7 TTLL13 HSPA6 LXN KLK9 CNDP1 SLC5A1 MS4A10 CACNG7 CNTFR NEFM FGFBP2 CALCR CA12 PCDHA1 APBB1IP KMO AK8 CNGA2 KRTAP5-2 CIMIP2C ADGRG2 PTH1R CD2 GTSF1L OTOL1 AVPR1A COL14A1 GALNT15 MAL DOK2 FCRL3 PIWIL1 PNMA5 COL4A4 CST4 ST8SIA4 CPT1C UBASH3A TMEM156 SYT6 NLRP8 FEZF1 PIANP KCNU1 APOBEC3H UPK2 DSG1 TIMP4 SPMIP8 LCE2A PDE1A BAGE CAND2 CDC20B TAAR6 SEMA3E SLC30A3 PRSS38 MKX MCMDC2 SIGLEC7 HMGCLL1 GRK1 ASXL3 SPTSSB
Column: supp_gku326_nar-03611-m-2013-File011.xlsx-Upregulated_Families-GeneName
Caption: SUPPLEMENTARY DATA

Genes (440): CX3CR1 CRISPLD2 ANO2 EVI2B LY86 TIGD4 ADGRF5 ALDH1A2 SERPING1 CXCL13 LIMCH1 OR6B3 C5AR2 COL6A3 FNDC7 ADAMTS19 KRT74 MATN1 MRGPRX4 CNTN6 CD274 FAM86B1 SFTA2 TFAP2C PCDH12 DUOXA1 IGFBP5 FEV TAS2R3 PCDHA13 ZNF35 MYOT CD81 MBOAT1 FHL5 ATP4A ADA2 SLC6A5 SAXO2 OR5D14 MARCO S100A6 HCLS1 HOXA13 ILDR1 CAMK2B HBA1 ARHGAP9 IFT27 PYGO1 ARG1 C7 LAMA2 URAD CLRN1 RASSF9 CNTNAP2 CDH5 SDS CCL18 GUCY1A2 NPY2R CD163 TOMM20L LRRC71 CRP PDCD1LG2 ZEB2 PRKG1 LGALS4 BSPRY APOBEC3G FMO1 ANXA1 THEM5 GAB3 CLUL1 VSIG4 ESRRG F13A1 TREX2 OR2A14 IFI27 IL33R ZNF215 TMEM132E C12orf42 SLC16A7 PLA2G4D CNIH2 FXYD5 ALOX5AP PPM1L GARIN5A SPATA46 HLA-DPA1 C1QA LAIR1 PAEP CAVIN4 PCYOX1L ARMCX1 CLTRN TEX29 CCR2 KRTAP11-1 ECT2L KRTAP21-2 BCHE TYROBP NPR3 DSPP PARP6 PDE10A DAPK2 SSBP2 DNAH12 SACK1A C11orf16 TENT5C CCL17 KRTAP5-10 HEPACAM2 GIMAP8 DUOX1 NOMO2 SYNDIG1 CTSE DRC2 SELPLG GPR137B PCDHB5 MAGEC3 PEBP4 LDHB AR SPATC1 SYCP2 OR2M4 HHIP ADAM20 MYL11 IL33 IL17D CAPN11 PARP15 SLIT2 UTF1 CCKAR CYP2D6 ARK2C CCDC3 HOXC13 TMEM240 GIP CALHM3 OR52N1 TIAM1 MME PI3 CITED1 SRGN NCALD GRIFIN KIT CYP4B1 MNDA TIMD4 LYZL4 DIRAS3 PPIL6 HTR2C CST6 KRT71 NHSL2 ALOX5 XCL1 HORMAD1 GSC GPC4 DKK3 H2BC18 MLPH RAMP1 EYA4 EHF ASAH2 NDNF PARM1 CCK UCHL1 ZP4 S100A8 TCF4 LRRC75A ABI3BP ENPP6 WDR72 GLIS1 ALAS2 ADH1B FCN3 MUC1 RNASE13 FOXP3 SHISA4 OR7D2 CPA1 ADGRB3 SPMIP6 TTC24 RTP3 COL1A2 HAVCR2 DIPK1C CACNG3 PPFIA4 HCK TMEM89 COL3A1 NTS LILRB4 VIPR1 IL15 RNF152 CD72 CD8B NPSR1 TGFB2 CA9 HLA-DRB1 LAX1 MAMDC2 CD44 VIM CEACAM6 ABCA10 IRX2 IL10RA CDH7 C1QC ULBP3 ERICH5 MAGEB1 SVOP GJB2 CLCN1 UCN3 GALNT7 SLC34A2 FGF23 SLC10A1 MFAP4 FGF20 HOPX DENND6B PRAC1 VWA2 SIRPA EDIL3 MSN OSCAR BPIFA1 COL17A1 DEPP1 TMEM176A CDH11 CD84 TEX12 ARHGEF6 TMEM266 CST7 FGD5 C1QL2 PPP1R17 SLPI OR1A1 C1QTNF12 CCL26 PI15 TDRD12 NR2E3 XCR1 NLRP3 TNNT3 KLHL33 ARHGDIB TLR4 FAM174B PLEK PLA2G4F LCE1B GSTP1 ZFP57 FAIM2 KCNK1 CYP3A4 SFTPD SLC9B1 DMBT1 SFTPB FOXL2 CD34 P3H2 OCA2 IL18 ALPL SLA SELL SLC18A2 DNM3 PKHD1L1 NCKAP1L HOXD11 PIGR OR10H4 EPHX3 CACNA2D2 TPPP3 ZCCHC12 LUM GP1BB SIGLEC10 FCER2 LHX5 AQP1 LIM2 COLEC12 DMRTA1 TIGD7 SPARC BCO2 IL1RAPL2 BPIFB1 RERGL GCM2 SLC1A3 KRTAP13-2 RASL12 PLAAT4 IFIT2 C1QB SPARCL1 SLC10A2 CD53 MPEG1 SLIT3 PPP1R1C DCN GCNA ZNF320 CPM PID1 TEDDM1 CD300LB HSPB6 PSG6 NDN PRSS22 GATA1 RNASE1 CLIC2 CSDC2 CACNA1D TCF23 MAP3K19 ACOXL HLA-DRA CABP4 ZACN CYP7A1 KDR LDB2 FCN1 CDX1 SYT5 TKTL2 SMPX FAM3D C1QTNF6 LILRB5 TCHH OPN1SW AFF3 GALNT17 MYL4 DNAH8 HLA-DOA CALHM5 TRHDE PADI1 MYH4 BGN FXYD3 HLA-DPB1 DHDH SCEL SCG5 RDH12 PARP8 FOLR2 HLA-DRB5 TMIGD2 NKX2-2 PDX1 PHEX GNA15 KRTAP5-3 POLR2J3 IQCF3 C10orf53 MGP FLI1 ROPN1L TAGLN3 MEIS3 CDH12 ARNT2 GYPC THY1 STING1 MMP2 ZFP3 MPPED1 HLA-DMB ZNF610 GNG11 CHRNB3 JCHAIN PKNOX2 NAPSA TAS2R4 KRTDAP SLC17A1 CLSTN2 RCVRN ALKAL2 CTSS PRPH2 CYBB
Column: supp_gku326_nar-03611-m-2013-File011.xlsx-Downregulated_genes-GeneName
Caption: SUPPLEMENTARY DATA

Genes (185): KRTAP5-3 S100A6 ALDH1A2 CD44 SDS NDNF CXCL13 CNIH2 SVOP OR2A14 CCR2 MAMDC2 C1QB NHSL2 MAP3K19 RTP3 ZP4 PCDHB5 SLC16A7 FGF20 SIGLEC10 CD163 CACNG3 DCN SFTPB TNNT3 TMEM266 GYPC ADAM20 FHL5 ESRRG CCL18 EVI2B PPIL6 PEBP4 PSG6 AQP1 CCKAR MYH4 HLA-DRB5 PARP6 RERGL FGF23 PARM1 MGP ARHGEF6 ADA2 PARP8 CALHM5 KRTAP5-10 DAPK2 ANO2 HLA-DPB1 MME FOLR2 HOPX NAPSA TMEM89 SLC6A5 SRGN PAEP ADAMTS19 VSIG4 FMO1 OR10H4 OR6B3 HLA-DRA VIM TEDDM1 MSN NDN HEPACAM2 C1QC ADGRB3 DNAH12 CNTN6 KRTDAP LYZL4 LDB2 OR2M4 LAX1 CCL17 MAGEC3 CD53 MRGPRX4 PIGR DNAH8 ARG1 SPATA46 TRHDE TYROBP PYGO1 ARHGDIB GNG11 RNASE13 KIT SCG5 AFF3 OR52N1 PID1 APOBEC3G LIM2 TCHH ALOX5AP CITED1 DSPP PDCD1LG2 OPN1SW PRAC1 C10orf53 JCHAIN CDH12 ECT2L NCKAP1L SLC10A1 DUOXA1 SLA BPIFB1 SLC34A2 MNDA FAM3D DIRAS3 SELL FCN1 LCE1B LILRB5 IRX2 TKTL2 OR5D14 GPC4 C7 DNM3 CD274 IL15 MFAP4 ZCCHC12 C5AR2 SAXO2 GCM2 ABI3BP SFTPD PPP1R17 TIGD7 ARMCX1 CD81 CLCN1 FCER2 RNASE1 DKK3 FAM86B1 C1QA THEM5 SLC18A2 ATP4A TGFB2 TFAP2C KDR PI3 SSBP2 SLC9B1 IL1RAPL2 CLUL1 ADH1B PHEX URAD DMBT1 HLA-DPA1 MYOT NTS OR1A1 CEACAM6 F13A1 TEX12 SPARCL1 MAGEB1 NPY2R LY86 GATA1 IQCF3 CYBB COLEC12 SFTA2 HCLS1 ZNF215 NPR3
Column: supp_gku326_nar-03611-m-2013-File011.xlsx-Downregulated_families-GeneName; supp_gku326_nar-03611-m-2013-File011.xlsx-Downregulated_families-Unnamed_4
Caption: SUPPLEMENTARY DATA

Paper: PMC4066760
